Paper: PMC9157422
Source: Rummagene, which extracts columns of genes from supplementary tables. Genes are given as human symbols even where the study used another organism, and not in the table's order.

Column: fendo-13-891922.nxml--Genes
Caption: was used as internal control. The primer pair sequences for qRT-PCR are listed in **Table 2**  Primer sequences of qRT-PCRGAPDHα-SMA(ACTA2)CTGFCOL1A1FN1IL-6IL-8CXCL1MCP-1ICAM-1HAS1HAS2HAS3
Genes (11): CCL2 CCN2 COL1A1 CXCL1 FN1 GAPDH HAS1 HAS2 HAS3 ICAM1 IL6
